Paper: PMC2241881
Source: Rummagene, which extracts columns of genes from supplementary tables. Genes are given as human symbols even where the study used another organism, and not in the table's order.

Column: gkm1029.nxml--Photoactive_conjugate
Caption: UV absorbance at 260 nm. MALDI mass spectrometric data for C1–C6 are provided in **Table 1**  Mass characterization, melting temperatures, and photomodulation efficiencies for conjugates C1–C6, showing decrease in thermal stability and increase in RNase H activity upon photoirradiationC1C2C3C4C5C6
Genes (5): C2 C3 C4A C5 C6
